Paper: PMC12442911
Source: Rummagene, which extracts columns of genes from supplementary tables. Genes are given as human symbols even where the study used another organism, and not in the table's order.

Column: v1.xml-Table_1-Gene
Genes (16): CD226, COL6A6, CTSH, ERBB3, GLIS3, IFIH1, IL27, IL2RA, INS, PLEKHA1, RNASET2, SH2B3, SKAP2, TASP1, TNFAIP3, UBASH3A
